Paper: PMC3867677
Source: Rummagene, which extracts columns of genes from supplementary tables. Genes are given as human symbols even where the study used another organism, and not in the table's order.

Column: fonc-03-00310.nxml--Gene
Caption: A threefold overexpression of syndecan-**1**  List of genes encoding proteoglycans and heparan sulfate biosynthetic enzymes affected by syndecan-1 overexpression in a mesothelioma cell linePROTEOGLYCANSSDC2GPC3GPC6HSPG2SRGNBGNEPYCLUMDCNPRG4PRG2CSPG4DAG1HS BIOSYNTHETIC/MODIFYING ENZYMESEXT1HS2ST1HS6ST1NDST1SULF-1PAPSS1PAPSS2
Genes (20): BGN, CSPG4, DAG1, DCN, EPYC, EXT1, GPC3, GPC6, HS2ST1, HS6ST1, HSPG2, LUM, NDST1, PAPSS1, PAPSS2, PRG2, PRG4, SDC2, SRGN, SULF1
